Source: Rummagene, which extracts columns of genes from supplementary tables. Genes are given as human symbols even where the study used another organism, and not in the table's order.

Genes (8): HECW2, CDIN1, CGNL1, UBE4B, NBPF10, ZZZ3, PDE4D, NBPF9
Column: Table1.XLSX-Table_S1-Unnamed_10
Caption: Click here for additional data file

Genes (7): HECW2, UBE4B, CDIN1, ZZZ3, PDE4D, NBPF9, NBPF10
Column: Table1.XLSX-Table_S2-Unnamed_1
Caption: Click here for additional data file

Genes (6): ZZZ3, HECW2, PDE4D, CDIN1, UBE4B, NBPF10
Column: Table1.XLSX-Table_S2-Unnamed_3
Caption: Click here for additional data file

Genes (1368): EPB41L1, IKZF5, NLGN1, SIX1, COL10A1, ATP6V1E1, WSB1, RHEBL1, SLC16A10, RNF6, SFRP1, F3, NKAIN2, WBP11, WDR1, TGFA, ACTA1, GHITM, LYPLA1, PSAT1, ZNF711, MEOX2, STK33, DOCK3, BTLA, SIRT1, HORMAD2, METAP1, CANX, ITSN2, TUBA1A, ZBTB34, NEDD4, C2CD5, GPR137B, NETO1, SETD7, TSLP, TNRC18, DCUN1D4, TMEM161B, MCM3AP, ATG14, PIGX, ARHGAP6, DBN1, ORAI3, PEX13, ZRANB2, ACBD4, RASA2, CLIP1, CYSTM1, CMTM4, UQCRFS1, BDNF, SEC11A, PHB1, PKNOX1, CLCF1, CHFR, PDSS2, SNRPC, JAK2, ERH, SMARCD2, PTP4A1, AKAP9, ZDHHC18, SNAP91, ELF5, HNF4G, RELN, MNT, FGF6, PNISR, KCNK2, GRK6, TMEM170A, RNF123, USP48, TPM4, NDFIP1, BMI1, PI4K2B, SIRT4, RSPO3, CPNE2, EGR3, CILP, FOXP2, MBNL2, PSMD7, GPHN, RABGAP1, LIMK1, PCDHA2, RNF130, ESM1, VHL, PPARG, SMURF1, BLCAP, INO80E, YWHAH, NEUROD1, MAP3K4, EPHB6, CNTNAP1, SBF2, SATB1, PCDHA11, ARHGAP21, YWHAQ, ABHD17B, PNMA2, DYRK1B, ZNF395, ROBO1, GHR, ZNF644, CDX1, NOVA1, C3orf18, ARF4, KDM5B, RNF34, TMOD1, RPTN, GLIS1, ARRDC3, HCAR2, PCDHA13, TAPT1, MAPRE1, HAT1, MAB21L2, FAS, PKIA, SYT1, SDC1, RAP2C, HMGB2, PKP4, BFAR, ATG7, BTAF1, PLAA, ACBD5, NIPAL4, STAM, TRAPPC8, MELK, ARL5B, CCDC6, PAIP2, MSMO1, TBPL1, DYNC1LI2, HORMAD1, ERBB3, SSR3, ZNF608, COL5A3, PCBP1, UBR3, PNRC2, PRPSAP2, TNFRSF11B, TIMCC, HERC4, DICER1, ITGB8, THOC1, PTHLH, SLC45A4, NEDD9, CLDN12, UBE2D2, MKX, B4GALT6, CSF1R, SRSF11, CNOT7, PTEN, MAEA, RIN2, HSF5, TWF1, GADD45A, FNDC3A, ENY2, SYS1, HNRNPA3, SLC38A2, POU6F1, RPL38, CD2AP, SLC2A3, RGS1, HOXA3, LRRFIP2, TMSB4X, FILIP1, ZBTB47, CCDC178, FAM8A1, SCN1B, ARFGEF1, ZFYVE9, PCDHA3, DBX2, ZFP62, PLA2G10, CCND1, GPM6A, RARB, MPPED2, SEC14L1, TMEM98, EZH2, NRP1, AHSG, RCN1, SKIDA1, DDX3Y, FAM193B, SMAD1, ALDH1A2, HCFC2, ARMC8, DAAM2, ALAD, RBPMS2, GPR162, USP53, ADD3, ARHGAP20, IMMP2L, RAB21, PRDX3, DLGAP1, ZBTB14, GIGYF1, SCAMP3, RNF182, PTGES3, HIC1, PALM3, TRA2B, CPEB3, OSBPL11, SUZ12, EIF2S2, SRSF6, CRIM1, KLHL2, LIPA, SGMS1, ARHGAP11A, KLF6, ELL2, ZDHHC23, ZNF236, HMBOX1, KLHDC8B, HMGA2, SIPA1L2, ZNF800, CFL2, ASPH, SH3BP4, HHEX, ASF1A, RGS17, RAD18, CUL2, HMGA1, ADAD1, PARM1, SYNDIG1, DNAI1, GFPT2, NLN, PKIB, RCHY1, COPS2, SEC61A2, SLC25A12, AQP11, PDE5A, CACNA2D3, SH3D19, PPP6R1, USP19, TSHZ3, UPP2, ARID2, NCKIPSD, MAPK4, PITPNC1, CA10, AP2B1, MACIR, HTR4, SMS, ADRA2A, THAP2, RASGEF1B, CCDC82, FAM135A, TADA2B, SMAD7, NTN4, TMEM9B, IL15, KATNBL1, CPSF2, SEC22A, TAF4, GALNT13, SNX2, PTPN1, SYPL1, UBQLNL, PRRX1, KPNA2, SOX9, NHLH2, CDK17, SERGEF, S1PR1, AXIN2, HOXA5, RAB33B, RNF138, RPE, BLOC1S2, CHUK, PTPMT1, NCOA7, SOCS2, CYB5R4, PLSCR4, LARP4, CNGA3, GLRA2, TMEM63B, RAB12, PIK3C2A, APP, EEF1E1, FAM91A1, RBM25, FAM81A, MED8, KLHL18, CKS2, AFTPH, RREB1, ZNF367, FBXL17, NDFIP2, MEIS1, ARMCX2, HOXA10, CA8, NUDT13, NAB1, UBE2F, RSBN1L, FLT3, TMEM74B, ELMOD1, G3BP2, CCNE1, ATL2, C11orf96, SUMO3, MYO1D, ACTG1, PGM3, PPM1D, UBE2B, TBL1XR1, TLK1, MIER1, CTCF, GADD45G, PHTF2, ZDHHC6, FOXC1, PKNOX2, EIF4G1, FHIP1A, VAMP7, PAK6, RBMS1, TMEM184B, GORASP1, RBM6, NSMCE4A, PSPC1, TEX14, HTR2A, POMP, SLC39A11, DNAJB1, LMO1, SLC25A25, PGRMC2, NR2F6, NRAS, MEMO1, IRAK2, PRKCD, KANK1, NPAS2, CCNJL, LSM14A, FOS, FXR1, WNT10B, ORMDL1, CYP39A1, RAI2, ADIPOR1, TRAM1, MXD1, LRIG3, NCOA1, GOLT1B, STYX, UCP3, WDR47, HPGD, TMEM65, DNAJC13, VEGFC, DAW1, TOP1, ESCO1, YES1, GMFB, N4BP1, MKNK1, E2F7, PRPF40A, SAP18, CPOX, WTAP, USP15, DRAP1, CRLF3, MAB21L1, TGIF1, STAM2, SMOC1, SSX2IP, NPEPPS, DDX3X, PRR13, MITF, SALL1, SOBP, CHST1, PPP1R15B, RALBP1, EYA1, IGSF8, CREBRF, MXI1, SMARCA2, SOCS1, UBTD2, CCNG1, VAV3, ZSWIM3, SLC25A4, ASCL1, ACSL4, TMEM100, ZBTB4, INHBB, ADM, RPGR, STC1, WNT3, SEMA6A, RBBP8, RAB39B, RFK, ST7, NRARP, FAM76B, BNC2, LRRC40, CEP55, HNRNPUL1, DMRT3, COBLL1, RNF217, SOCS3, MMD, RASA1, PIM1, SLC35F1, HOXA1, ATXN7, REEP4, OTOR, PHLDB2, SIK3, CHN2, CD200, KITLG, AGO2, CKAP4, LIMCH1, SNX6, PHLPP1, BRSK1, PMAIP1, ZNF594, OTX2, RRAGA, CAPZA2, QKI, CDIN1, VTI1A, CCL8, ACSL3, HOXB8, PRR11, BET1, SRP9, TGFB2, CHD7, SFXN1, PSMA1, WNT3A, GTF2H1, SEL1L3, JPH3, RAB5C, CAT, FBXW7, EPHA7, KCNJ13, WEE1, GALNT1, KIF13A, RAD23B, MYL12B, DLX1, MRPS25, PCDHA1, PPWD1, STXBP3, TOB1, TTC13, PCBP2, CDCA4, RRAGD, ENDOU, KCNIP4, MLLT3, IGSF5, TXN2, AKAP1, EZR, HBP1, KPNA6, UBE2Q1, SOX4, TSPAN5, ZNF281, CCDC85A, TP53INP1, FGF9, TBC1D8, SDHD, VPS4A, ATP2C1, SVEP1, OTUD1, PALS1, FHIP1B, MLLT10, SDF2L1, DMPK, GALNT7, TMEM196, MOSPD1, COL24A1, PDCD4, PCDHA9, LCORL, MAP3K1, CLVS1, GSKIP, EPS8, AICDA, AP2A2, RCAN2, SGK3, ARX, COL21A1, FOXF1, SYT4, EDARADD, RTN1, SLC26A4, UBE2V1, MAPRE2, MED14, CRACDL, CNR1, SIN3B, UXS1, SYBU, CHMP4B, CLCN4, SIK1, EIF1, HIGD1A, E2F3, FERMT2, GABARAPL2, NKX3-1, ERRFI1, NUDT21, SLC25A37, TBC1D25, NR2F2, NPEPL1, TMEM54, SECISBP2L, IRX5, MPLKIP, HOXA9, ACTB, OMG, DPH5, PNRC1, DNM2, MBD6, DDIT4, ARSJ, NET1, CDC42SE2, TCF7L2, TANC1, TMEM202, RPA1, YTHDC1, THAP1, GDF6, IGSF3, CREBL2, NME7, SEMA6D, BAMBI, SLC20A2, HSPH1, NR2C2AP, RBM24, TXNRD1, NLK, CCDC107, ARPP21, DKK2, VWA8, ATP6AP2, TAB2, ELOVL5, KIAA2013, DGKE, SHB, SRPK1, CEBPB, IVNS1ABP, PLOD2, TXNDC12, ADRB1, ST18, MYCL, MAP4K3, NIPAL2, TRIM32, RAB2A, TLK2, FGD1, MYCT1, AP3M1, CEP135, ISCA2, SETD3, MRPS23, KLF10, NDUFS4, CD28, NUP50, CDK2AP1, TBK1, MMGT1, STARD3NL, E2F8, TIA1, TEK, RPGRIP1L, HOXA11, CROT, ZDHHC17, ZFP36L2, BLOC1S6, SH3BGR, PDK4, NPTN, FBXO8, DIP2C, FAM3C, CRKL, TSPAN7, PCDHA10, NRGN, HPRT1, PCMT1, PAQR9, MGAT4A, WBP4, SCD, B4GALT5, ELOVL3, ADCYAP1, KBTBD8, TMEM147, VPS4B, ASH1L, KIF23, CDH11, RGS4, ST6GALNAC3, PDIA3, ZFP36L1, SF3B1, PCDHA4, PDHX, RTN4, YTHDC2, MRAS, C11orf58, SLC31A2, DIRAS2, RPS6KA6, BRD10, ZNF410, UBAP2L, SNX16, STARD13, HSPA4L, SIVA1, FAM222A, FBN1, SEMA7A, CNTN4, HOXD1, VASN, BHLHE40, PRR14, PHF19, PDE4B, PCDHA7, YWHAB, DNAJB4, ALCAM, AK4, S100PBP, ERI1, CDC42, PSAP, PFDN4, VRK3, PDS5B, RUNX1T1, PAFAH1B1, PPP2R5C, NABP1, LOX, DCUN1D3, SKP1, RHOB, PDIA5, COL4A1, PPIF, DPF1, GLS2, MYLIP, WNT1, MAP4K4, GLUD1, MYCN, SERINC3, WHAMM, PHF2, PIP5K1B, CD47, CEBPA, NEK6, PALD1, ANKRD40, TNRC6A, BAG4, STYK1, REEP3, RLF, CAND1, GPR22, DNMT1, SPRYD7, SLC43A1, KPNA3, MMP15, ABTB2, CHST10, SIAH1, PTTG1, SAFB, INO80, ARL1, PROK2, IMPDH1, PLEKHA1, WDR45B, CDC14A, HIPK3, STX3, CCM2, DLX3, UBE2A, SERP1, JAZF1, ABR, FHL5, DCDC2, TRIM23, PANK2, USP3, PPP1CC, HSP90B1, PLAG1, INSIG1, PRDM6, ARVCF, GCA, BTBD3, CAPZB, MTFMT, CDC6, PARD6B, PRKAA1, VCF1, LMTK2, BTG3, TCAIM, KIF21A, PRDM4, DUSP10, PFKFB3, AUH, RHOQ, AKT3, POLR3F, STX18, TRPC3, ANKRD13C, HADHB, KAZN, TTC39A, VMP1, SCN3A, IPO8, HEY2, MBTD1, AP1S1, TUSC2, ZIC3, PPP1R12A, GPBP1L1, STK39, PAWR, FAM168B, NEUROG2, RASSF8, FKBP15, CITED2, SMARCA4, CABP7, PCDHA6, EIF4A2, RBBP7, ZNF362, CBX4, CHMP1B, HOXB5, SPCS2, RAB4A, IL12B, RPN1, EFEMP2, LYRM1, MEPCE, SRSF9, HSF2, CLIC4, PSME3, ETV6, CAST, ARL6IP1, LOXL2, FRAT2, TNPO2, LSM12, TTYH1, LGALSL, EBPL, PHKA1, DOCK10, B4GALT3, TRAPPC3, PNPLA6, LEPROTL1, EFNB3, FLRT3, PDPN, ZNF521, PLEKHA5, FMR1, WIF1, KCNH7, BPIFA1, CD163, ZIC1, ASPN, CNTFR, HOMER1, KLF4, UBE2D1, SCG2, BLTP1, HECW2, PRKACB, SRSF7, FBXO33, UACA, STRADB, TSLIG3A, RRP9, FRYL, FA2H, NMB, ELMOD2, GULP1, SLC13A2, FXR2, TMEM165, NEK7, PHOX2B, BBX, PRR7, ATXN7L2, MPP2, KRAS, SLC6A1, TNFAIP3, NOL4, ZBTB39, PCDHAC2, YPEL3, EFNB2, MBD2, ISM1, GALNT5, FOXN4, RNF170, HDIP1, CHODL, LMO3, BRMS1L, PPP1R11, RPS6KA3, PTPRD, BCL2L11, BRAT1, NEURL4, PAX9, TRIM33, MAP7, MOB4, KDELR2, UBE2V2, CHP1, ZFYVE26, ATP10A, TPD52L3, UNKL, NEUROG1, USP32, NECAP2, CCSAP, MIPOL1, NUDT11, WBP2, SFXN2, LIN9, IFTAP, MICU3, PCDHA5, FOSB, ADORA2B, ARF6, EPC2, PFN2, PDE7B, FAM133B, ALKBH1, RECK, NREP, COMMD8, SUCO, MYH1, CCDC149, BOD1, RCN2, LRRC41, GPR52, OTUB1, WDR44, SPSB4, TOB2, RAPGEF4, APOO, PHF3, SHCBP1, VSX2, ARL4A, OSBPL6, RFTN2, GTF2F2, RAP1A, AMMECR1L, EPHX4, ZBTB18, PIK3R3, RUFY3, FAM114A1, UBE2R2, RHOT1, EOGT, CA11, KHDRBS2, BHLHE22, DHX40, RGS8, PCDHA12, MEST, ACTR2, TFPI, SRSF4, LRP2, AGO4, CAMK1, NAP1L5, MTMR10, MSH6, GLCCI1, FOXM1, DCTN6, C11orf24, HNRNPF, RAB18, DYRK2, SRSF5, MB21D2, SOWAHA, ACTL7A, DEDD, KCTD1, COX8C, ATXN1L, USP42, CYP26B1, TNFSF11, PAX6, LRP5, HSPA13, ST3GAL5, EID1, C3orf70, BEND7, MAFB, CHIC2, BRINP1, CXADR, FAM43A, ACVR1, GRM7, SHOC2, HMGB3, SERPINI1, SLC25A16, RAB13, COX5A, PLCL2, SMOC2, FSCN1, KLHL20, TMBIM6, C2orf69, GBP3, E2F5, HAND2, IGFBP3, TMEFF2, CSNK1G3, UBE4B, GRB10, ATF2, PPP3CA, CCNJ, ZNF516, ELK3, CAMK1D, ITSN1, PGPEP1L, SLC4A4, KDM5C, MYLK, ADPGK, INTS8, RARA, DEPTOR, EHBP1, SH2D2A, SEC23B, CCNL1, TSC1, FBXL3, ISL1, PSME1, SLITRK1, RGS14, CAMK2N1, PMEPA1, HELLS, HBEGF, AKIRIN1, FOXF2, MED12L, PDE7A, PITHD1, EIF1B, CBFB, SLC37A3, RAB34, CCDC28A, VKORC1L1, EMC4, SLC6A8, DTNA, MAP2K4, RNF141, TNF, YPEL4, CDS1, COL2A1, FAM184A, NOG, UBL3, DMXL1, TENM2, PCDHAC1, SLC9A6, ADNP, TMEM178A, ALPL, MYH4, ING2, TRIB2, C6orf62, PLK2, TSLIG3B, SSRP1, ATM, LDAF1, EN2, PATL1, EPB41L4B, CDC37L1, CHEK1, RGS21, TRAK2, PRRT3, GATA6, CDON, ZNRF2, PPP2R5E, SOCS5, TIMP3, MPZL2, CTNNBIP1, RNF11, ZNF449, AEBP2, TMCC2, G2E3, MAFK, NRBP1, ZMYM2, LONRF1, FGF14, CR2, CAMK2D, ZNF839, ZFAND6, XPO7, CERS5, DMTF1, ABCD3, RAB10, ABHD17C, CHD2, CHST7, ACTN2, ATXN2, LCA5, UBE2G1, ABRACL, OSBPL3, MYB, PPP1R13L, NUAK2, AHDC1, TFAP2D, BTF3L4, NR5A2, RHOBTB1, TGFBR2, SORBS2, SNAP25, PRR5L, SGK1, CAV2, GMDS, CDK19, C1QL3, ARFIP1, KHDRBS3, ANKS1B, KCNA4, PSD, KCNQ5, ZBTB11, GPN1, GABARAPL1, PTPRA, LCLAT1, RAB1A, ADRB2, ASAH1, RTKN, C2orf42, GCC2, AP2A1, TLE4, TSSK1B, RALYL, SNX17, HAPSTR1, EMC8, CNN3, PURA, RGS7, RBBP6, MAP7D1, TRPC4, IRF2, MED26, TBC1D19, ANKHD1, RAP1B, MATN3, RBM46, MARCKSL1, YTHDF3, SPOP, ADAM9, KLF15, IRF2BP2, C1orf50, SEH1L, RNF145, NISCH, NUP54, SNX5, RGL1, DYNC1I1, MAPK6, REPS1, TMEM255A, SPTSSB, CCNK, GALNT12, ZMYND11, KRIT1, TSPAN6, ST6GAL2, MYBL1, SPRY2, FKBP3, USP25, LIN54, TM7SF3, ZHX1, YTHDF2, RIPPLY3, TJP1, FEZ2, PRKAR2A, PRKCQ, COL23A1, VSTM2B, SYDE2, GABRP, SEMA3A, CAPZA1, C1orf52, TCF12, USP4, ATP11C, ATXN7L3B, IPO7, PCDHA8, DSTN, DUSP6, ANO3, CUL5, PRRX2, HIF1A, OTUD4, ADIPOR2, KLF3, CCDC126, PAM, ZNF33B, TMC7, SMIM14, GRB2, SMC6, SOS2, VEGFA, GAPVD1, PANK1, PTPRR, CCNT2, RRAS2, C9orf72, PEDS1-UBE2V1
Column: Table1.XLSX-Table_S3-Unnamed_1
Caption: Click here for additional data file

Genes (1365): COL4A1, BBX, UBE2B, ARRDC3, CSNK1G3, AKAP1, TSPAN7, INTS8, PRDM6, GCA, COL10A1, RPN1, TSLIG3A, RNF123, NR5A2, ZBTB18, ZNF33B, PCDHA12, IFTAP, TSPAN6, PCBP2, KRAS, ACBD5, LCA5, ABR, RECK, NAB1, MAP2K4, PRKAA1, CYSTM1, CHST10, NDFIP2, MAFB, SETD3, IGFBP3, WBP2, UBTD2, COL2A1, GATA6, ETV6, SEMA6D, CA10, BLOC1S2, C1orf50, MITF, DCTN6, YTHDF3, CAMK1D, PDCD4, RRAS2, SMIM14, PDE7A, DEPTOR, TRPC3, ZNF395, DOCK3, ZBTB39, SOS2, FAM193B, NIPAL4, EDARADD, GFPT2, PHKA1, ARL4A, ZDHHC23, TBC1D19, TNFSF11, WNT3A, MAPRE1, CAPZA1, KLF4, OSBPL3, APP, MBD6, SLC38A2, MYCL, TMEM74B, PPP1R13L, GADD45G, PIM1, UBE2D2, ACTR2, LIMCH1, MED8, SFXN1, RAB2A, KLHL20, ZNF362, STRADB, NRAS, ATP2C1, BLOC1S6, FGF14, TSPAN5, RAP1B, SMARCD2, RNF138, C3orf70, UBE2A, DNMT1, DNAJB4, CKAP4, F3, SEMA3A, CEBPA, MYBL1, ALDH1A2, RAB13, KATNBL1, THAP2, CHST7, PRDM4, YTHDC1, CXADR, FOXP2, FMR1, ARL6IP1, FAM168B, CLCF1, TNF, IL15, MB21D2, UBE2V2, ELL2, RASGEF1B, CKS2, TMEM165, PGRMC2, AICDA, ZNF839, PAWR, TMOD1, RHOQ, STYK1, HORMAD1, IRF2, TRIM23, ADPGK, NECAP2, GOLT1B, HOXA1, CAMK1, RHOBTB1, GLRA2, HOXA3, CAT, HCFC2, PCDHA8, RNF11, TRIM33, PPP2R5E, ZNRF2, ARF6, CCDC28A, PIK3C2A, RAB21, ADM, SYT4, RAB12, ANKRD40, NR2C2AP, UBE2V1, NEUROD1, PKNOX2, TSHZ3, FBXL3, SIRT1, SNX6, RAB34, ZFYVE26, RABGAP1, IL12B, SOCS5, AHDC1, RAB33B, RBM46, APOO, ATG7, SOCS1, NMB, CD47, CPNE2, SLC9A6, PCDHA5, UBR3, HPRT1, TSLP, PPP1CC, DGKE, ARID2, TCF7L2, LOXL2, BCL2L11, TAF4, ESCO1, UQCRFS1, BMI1, FERMT2, PDSS2, S100PBP, TMEM196, CCDC149, N4BP1, SKP1, KLF6, SLC4A4, TGFA, MSH6, SRSF4, NETO1, LRP2, BLCAP, SNX16, NLK, CHD7, PRR5L, KCNH7, SIK1, PDE7B, TOB1, KCNJ13, E2F7, WDR45B, RASA2, CLDN12, CCNT2, B4GALT3, UBE2G1, CYB5R4, ELMOD2, PURA, KPNA3, TNRC18, CBX4, FOS, BEND7, USP42, CAPZA2, PTPN1, PSMA1, CAMK2N1, TXNRD1, LYPLA1, SNAP91, KDM5C, SKIDA1, WDR44, IPO8, NIPAL2, MRAS, PFDN4, PSD, NHLH2, CDS1, ZNF800, SATB1, CLIC4, SLC37A3, BTLA, SMAD1, KPNA2, MGAT4A, FKBP3, AHSG, EN2, ABCD3, PHF19, C11orf24, CHODL, KCTD1, PPWD1, STXBP3, RNF182, PTPMT1, PSMD7, BTBD3, AKIRIN1, PALD1, TRIB2, PTEN, KCNQ5, CCNG1, BTF3L4, PCMT1, SPRYD7, ZNF281, SDHD, FOXM1, DYRK2, YWHAB, MSMO1, RNF217, STX18, ASF1A, SUMO3, GULP1, COX8C, DHX40, GRK6, FAS, CTNNBIP1, IMMP2L, RELN, KDM5B, PDIA5, ZNF521, OTUD1, ASPN, SIAH1, BDNF, INSIG1, CYP26B1, NTN4, NEDD9, SOCS2, EID1, HOXA11, AEBP2, RUNX1T1, GALNT13, ZMYM2, YTHDF2, SLC6A1, TMBIM6, RTN4, DEDD, YPEL3, PMAIP1, UNKL, RAB4A, NOG, MYL12B, DNAJC13, TMC7, FGD1, E2F3, NRBP1, MBD2, HELLS, IRF2BP2, PRDX3, DUSP6, WIF1, RNF145, HSPA4L, DRAP1, PPIF, RTKN, RLF, MYLIP, ATXN7L3B, CAND1, FOXN4, SEC22A, ANKHD1, FA2H, ADRB2, GPR52, ZBTB14, CROT, MAPRE2, CHMP4B, ARF4, TBC1D25, TRA2B, CCDC82, DOCK10, CFL2, ACTN2, NKAIN2, RPA1, CCL8, HMGA2, PALS1, CHMP1B, ABTB2, TSC1, SYS1, TXNDC12, ADIPOR2, SFXN2, UBE4B, ZNF410, YWHAQ, TGIF1, LSM14A, SLC39A11, COX5A, CR2, CDX1, BET1, SIRT4, VSX2, GSKIP, METAP1, MAB21L2, EIF4G1, SCAMP3, VPS4B, ST7, SEH1L, KANK1, GTF2F2, PDS5B, TAPT1, GADD45A, CDK19, HCAR2, NDFIP1, PNMA2, SIK3, DAW1, ZBTB11, SBF2, ADCYAP1, ZNF608, MIPOL1, TRAK2, C2CD5, NSMCE4A, CDIN1, SEC23B, FAM81A, PPP1R15B, MLLT10, UPP2, ERBB3, PTGES3, CNOT7, RAB10, SOX4, EOGT, ARHGAP11A, GRM7, TTC13, PRR13, PTHLH, SIVA1, C1QL3, DPH5, FRYL, EFEMP2, TRAPPC8, WDR1, RAB1A, FBXO8, AP2B1, HOXB8, PARM1, EPHX4, ATXN7L2, CEP135, PRR7, VAMP7, PAFAH1B1, PLAA, SMOC2, RBM6, YTHDC2, SYBU, MYCT1, SCD, PCDHAC1, BFAR, KIF21A, SF3B1, KLHL2, TMEM9B, SNX2, RGS4, CERS5, RGS7, FEZ2, CDON, MYH1, IMPDH1, COL23A1, ARL5B, ATXN2, TNFAIP3, PRPSAP2, LMO1, REEP3, CRACDL, NLGN1, AQP11, PRR11, DUSP10, SALL1, ELOVL3, SERPINI1, ARHGAP20, EEF1E1, PRPF40A, TMEM255A, CCM2, ANKRD13C, TNRC6A, EPS8, HOXA10, PHLPP1, RBBP6, ST6GAL2, RGS8, WBP4, NEURL4, SMURF1, SRPK1, ZRANB2, DTNA, FKBP15, RGS14, DLX1, ARPP21, SMARCA2, SERINC3, BRSK1, TLE4, C1orf52, BRAT1, NUP50, MPPED2, PHB1, TPM4, MED14, FGF9, PANK1, RGS21, ENDOU, HOXB5, ACVR1, RNF6, SH3D19, PSME1, BAG4, FAM114A1, ZMYND11, SSR3, ARHGAP6, TMEM202, TCAIM, RAB5C, GABRP, CCNJL, CLIP1, SEC14L1, TLK2, SRSF11, SMAD7, GMDS, RRAGA, FOSB, STC1, PLOD2, SNAP25, PRKCQ, DNAJB1, ZBTB47, PCDHA7, ZHX1, MEIS1, RRP9, MXD1, CDK17, SLC25A25, NOL4, MNT, USP48, CD28, EIF1, AK4, STX3, RAD23B, MTFMT, HNRNPF, SLC13A2, PGPEP1L, GABARAPL2, TMEM178A, CUL2, ALAD, FAM135A, RCHY1, ARL1, SCN3A, B4GALT5, STK39, TRAM1, ING2, OTX2, PIGX, MAPK4, QKI, SEMA6A, TMEM147, HNRNPUL1, HAND2, CD200, TTYH1, UBE2Q1, WNT10B, PAIP2, LDAF1, MEMO1, NABP1, PRRX1, TTC39A, USP32, PRKAR2A, EPC2, C6orf62, RASSF8, PTTG1, POMP, CHFR, PCDHA13, PPP3CA, RHOT1, CRLF3, SGK1, LRRFIP2, CBFB, FBXO33, SLC2A3, OSBPL6, TWF1, CAMK2D, EMC8, RGS1, G3BP2, DIP2C, PTP4A1, HIPK3, PLA2G10, CEBPB, SVEP1, HAT1, SLC16A10, NEK7, SGK3, EFNB3, PHF3, PITPNC1, AKAP9, ARFGEF1, CTCF, CDC42, NDUFS4, GRB2, MBTD1, DDX3X, PSME3, GPM6A, OTUB1, WNT3, NR2F6, ACSL4, HNF4G, VEGFC, DAAM2, SGMS1, NPEPPS, BTAF1, GALNT1, TSLIG3B, PKNOX1, MELK, RPS6KA6, HEY2, MYH4, TNPO2, POLR3F, CPEB3, PPM1D, C2orf69, XPO7, FAM3C, FAM76B, TXN2, DMRT3, SORBS2, SH2D2A, TCF12, OTOR, PPP6R1, MYLK, CITED2, FHIP1B, HAPSTR1, STK33, TEK, ABHD17B, WSB1, WBP11, SIPA1L2, ZFAND6, MAEA, DNM2, SYPL1, FHL5, RGS17, OSBPL11, MIER1, PDPN, RBBP8, TBC1D8, PDHX, RPGRIP1L, MOB4, FNDC3A, ARMC8, SLC6A8, FAM133B, PFN2, CAPZB, PEDS1-UBE2V1, BAMBI, PTPRA, WTAP, RFTN2, TUSC2, ST6GALNAC3, ATG14, GPBP1L1, RNF141, IRAK2, CREBL2, RBM25, GMFB, TRPC4, PCDHA1, TBPL1, GALNT7, YWHAH, ASCL1, SAP18, HMBOX1, RUFY3, RBM24, UXS1, LMO3, RPL38, HERC4, TAB2, TMEM98, TM7SF3, RFK, ASH1L, KCNK2, FOXC1, NEK6, FBXW7, LIMK1, PRR14, SUZ12, PSAT1, OMG, VASN, TOB2, DCUN1D4, HOXD1, ZNF594, CDK2AP1, NEDD4, GLS2, NR2F2, IGSF8, TMEM63B, TMEM65, CDH11, TMEM161B, LARP4, SLC25A12, AP3M1, BLTP1, ELF5, KHDRBS2, CDC6, COBLL1, ACTG1, EPHB6, NEUROG2, CHEK1, ERI1, PTPRD, RAPGEF4, GHR, PLCL2, TIMP3, KDELR2, SIN3B, ADNP, ATXN1L, PPP1R12A, ITGB8, CNN3, ATP6AP2, MMD, AP2A2, TEX14, COMMD8, FBN1, SNX5, HOXA9, ADIPOR1, SLC31A2, ZNF449, KAZN, CILP, GLUD1, AUH, PIK3R3, NET1, LIPA, MLLT3, EIF4A2, NRP1, PNRC1, CHD2, SOX9, EPHA7, PCDHA4, CCDC6, ACBD4, PPP2R5C, CNTFR, MPP2, LOX, WNT1, UBE2R2, FLRT3, E2F5, TMEM100, KCNA4, KLF10, JPH3, CRIM1, ARVCF, SRSF6, YPEL4, NPAS2, USP19, ERH, ANKS1B, ZDHHC17, VPS4A, EPB41L1, ACTL7A, SOBP, PLSCR4, ARMCX2, PLEKHA1, DLX3, PPP1R11, SETD7, LEPROTL1, JAK2, CHP1, CCDC107, EGR3, CCSAP, ZNF236, GPN1, RARA, ADD3, TIMCC, CCDC178, GLIS1, MEPCE, PLK2, PCDHA6, GPR22, ZNF367, RSPO3, NPTN, GORASP1, DDIT4, DSTN, VTI1A, SOCS3, RTN1, MRPS23, KLF3, TGFB2, PFKFB3, NAP1L5, PNISR, RRAGD, UBL3, ALPL, PARD6B, PDE4B, ADORA2B, PHTF2, WEE1, TFPI, PDK4, NRARP, SHB, CA11, ARHGAP21, NRGN, PDE5A, COL5A3, SSRP1, BNC2, PRRT3, NOVA1, RBPMS2, MBNL2, SPSB4, DCDC2, PKIB, CNTNAP1, INO80, MKX, ATM, SUCO, TUBA1A, RASA1, LONRF1, FGF6, MAP4K4, ZDHHC6, ZBTB34, PMEPA1, EYA1, PCDHA3, MTMR10, RCN2, TMSB4X, WHAMM, DMXL1, SPTSSB, HSP90B1, PITHD1, ARX, ZIC3, ISM1, CREBRF, EIF1B, USP4, DYNC1I1, SHCBP1, STAM, AXIN2, RPE, RIN2, SEL1L3, PI4K2B, TMCC2, TOP1, EHBP1, MYCN, HTR4, CAST, ROBO1, PAQR9, MICU3, TANC1, CD2AP, TPD52L3, HIGD1A, PHF2, ATXN7, SOWAHA, KIAA2013, MMGT1, ST18, SEC61A2, DDX3Y, LCORL, RHEBL1, TGFBR2, AGO4, NME7, MAP4K3, RHOB, HSPA13, GABARAPL1, RALYL, RAB39B, COPS2, PALM3, SMARCA4, LIN54, DCUN1D3, CCDC85A, PSAP, ATL2, IGSF3, OTUD4, NUDT13, PAX6, DLGAP1, MAP7, ARFIP1, CNTN4, DICER1, MYB, ATP6V1E1, PIP5K1B, MCM3AP, UCP3, TLK1, RNF34, ZNF644, VKORC1L1, RPS6KA3, MAPK6, SYNDIG1, PHOX2B, PROK2, KHDRBS3, CANX, MYO1D, HBEGF, TMEM170A, ZFP36L1, CA8, FAM222A, CHIC2, SECISBP2L, TRIM32, CRKL, ITSN2, UBE2F, BRINP1, IGSF5, EBPL, DYRK1B, PHLDB2, NCKIPSD, ACTA1, NUP54, CLCN4, FAM43A, NLN, SPRY2, GDF6, ASAH1, CDC42SE2, USP3, TP53INP1, HNRNPA3, TRAPPC3, ORAI3, KLHDC8B, RAI2, SLC35F1, GLCCI1, SYDE2, CD163, USP25, DIRAS2, ZFYVE9, HHEX, KLF15, GHITM, SH3BP4, GPR137B, HSPH1, EFNB2, NKX3-1, RAP1A, MAP3K4, GIGYF1, PANK2, TFAP2D, SRP9, TNFRSF11B, CHUK, PRKCD, DKK2, SPOP, HBP1, GRB10, TMEFF2, ELK3, REPS1, MARCKSL1, MEOX2, ESM1, EZH2, AGO2, VMP1, PCDHA9, ATP10A, PEX13, NUAK2, CSF1R, RCN1, VHL, DBN1, SERP1, HDIP1, ENY2, VWA8, SMC6, CCNK, CDC37L1, UBE2D1, NUDT11, SMOC1, CACNA2D3, KCNIP4, SFRP1, IRX5, WDR47, PCDHA2, PNPLA6, LGALSL, PPARG, ADRB1, TMEM54, CCNL1, VCF1, BOD1, ZBTB4, SIX1, ERRFI1, DBX2, SRSF9, SNX17, SERGEF, RAD18, PCDHAC2, SEMA7A, LRRC41, DNAI1, MAP3K1, SHOC2, SLC25A16, DMTF1, PATL1, MAB21L1, RIPPLY3, HTR2A, MPZL2, STYX, FILIP1, EPB41L4B, CPOX, FOXF1, LSM12, ADAM9, RBBP7, E2F8, SH3BGR, ADAD1, PGM3, FHIP1A, LRRC40, IVNS1ABP, ZDHHC18, ALKBH1, ACTB, NISCH, ELMOD1, TADA2B, FXR1, HSF2, ZIC1, TIA1, HIF1A, CYP39A1, MMP15, PKP4, CAV2, GAPVD1, ALCAM, ST3GAL5, VAV3, POU6F1, KITLG, HSF5, ASPH, CEP55, PAM, USP15, FBXL17, AKT3, AMMECR1L, C11orf58, ZFP36L2, ATP11C, B4GALT6, SLC45A4, BRMS1L, GALNT5, HADHB, GCC2, CMTM4, S1PR1, ZFP62, PCDHA10, SLC43A1, NUDT21, ISCA2, RPGR, SCG2, MRPS25, PCDHA11, IPO7, NCOA7, FAM184A, RAP2C, SRSF5, BRD10, COL24A1, MOSPD1, RNF130, SYT1, TMEM184B, SRSF7, KRIT1, BTG3, ZSWIM3, EIF2S2, AP1S1, GPHN, THOC1, TJP1, IKZF5, KLHL18, ACSL3, ABRACL, KIF23, ADRA2A, KIF13A, RCAN2, FRAT2, FXR2, SNRPC, HMGB3, RNF170, EZR, RREB1, BPIFA1, HMGB2, COL21A1, CCDC126, G2E3, PRKACB, GALNT12, MATN3, VRK3, PTPRR, CDC14A, PAX9, LCLAT1, MKNK1, SEC11A, EMC4, BHLHE22, LMTK2, FSCN1, MAFK, SLC20A2, CCNE1, CDCA4, HOXA5, ITSN1, CCND1, C11orf96, UBQLNL, ZNF516, JAZF1, STARD13, HECW2, C9orf72, TBL1XR1, MEST, MED12L, PDIA3, SDC1, ORMDL1, TENM2, AP2A1, SMS, TBK1, CNGA3, SLC26A4, VSTM2B, MXI1, SLC25A37, SSX2IP, MACIR, PLEKHA5, ZNF711, UACA, PNRC2, REEP4, LRP5, SDF2L1, SCN1B, USP53, CHST1, DMPK, RALBP1, FOXF2, NREP, LIN9, ARSJ, HOMER1, C3orf18, RPTN, PKIA, PCBP1, ISL1, RGL1, YES1, KBTBD8, NCOA1, C2orf42, GTF2H1, UBAP2L, RARB, MED26, GPR162, INO80E, CUL5, CLVS1, SLC25A4, AFTPH, CPSF2, SLITRK1, HPGD, ELOVL5, RBMS1, RAB18, CNR1, DYNC1LI2, THAP1, LYRM1, HMGA1, STARD3NL, HIC1, MPLKIP, INHBB, FAM91A1, NEUROG1, GBP3, BHLHE40, PRRX2, MAP7D1, TSSK1B, VEGFA, RSBN1L, PSPC1, HORMAD2, CCNJ, CABP7, ANO3, PLAG1, SAFB, ATF2, DPF1, FLT3, KPNA6, STAM2, FAM8A1, ABHD17C, LRIG3, SPCS2
Column: Table1.XLSX-Table_S3-Unnamed_3
Caption: Click here for additional data file

Genes (454): MROH8, MAP3K13, TNFRSF10D, ZBTB7C, NRXN1, MYO3B, SLC39A4, TPPP3, FOXO4, TMEM238, LANCL2, ATG10, HLA-DQA2, SIM2, NPAS4, PSD2, CNOT11, ATXN2L, CLCN3, COBLL1, CHST10, CNRIP1, OTUD4, KLHL3, ILRUN, SPATA31G1, NRBP1, SEMA4F, NAV1, TBCEL, KIF1C, REPS1, PPARA, B4GALT6, WDFY4, GSX2, KBTBD2, MOG, WFDC3, IRAG1, SH3GLB1, RUSC1, LRRC75B, IQSEC3, SLC16A4, RABGAP1, NBPF12, PREX1, NPR3, C12orf43, SLFNL1, DCP1A, HIP1, PALD1, SAMD1, TFAP2A, RFX5, SERPINB8, ADAP2, HMCES, PYCR3, RIMKLB, SEC16B, FAM117A, CRB1, RSPO1, CRIP1, AJAP1, PSMG4, PLEKHM1, CHAT, ARAP3, GNAQ, ZNF561, GATAD2A, MGLL, TPI1, POC1B-GALNT4, KDM5B, ADGRE2, PACSIN1, MEI1, NCLN, SRL, TOGARAM2, PCGF2, DOCK5, CAMKK2, WDR24, TMEM14C, PIK3R4, TMEM14B, ZNF410, MROH1, MAP7D2, TMEM200A, TP53I11, GTF2I, GABRB3, TNNI1, CDKN2C, ZNF275, BPIFA1, TBC1D22A, RTEL1, P3H2, LRP10, FAM114A1, KIF1A, AHCY, CPLANE1, YPEL3, ORAI2, ESS2, LBX2, PHYKPL, CDIP1, REL, ESPL1, ZDHHC22, CSMD1, PFKFB3, ATF6B, CPNE5, DGCR6, COL20A1, KCNAB2, ABTB2, DYRK2, CS, HAGHL, PPP6R3, ACOT6, TEKT1, OSBPL5, PTPN18, FKBP10, ADGRG1, TBX21, PFKFB2, ALS2CL, FLRT1, COX7A2, GPBAR1, TIPE1, TULP4, FAM222B, ZBTB26, NOSIP, BKGD, SLC6A7, BOLA2B, HAPLN4, RHOBTB1, PRRT2, SNAP47, JMY, SCAND3, STEAP4, BRCA1, CYB561A3, RBMS2, CDC42EP2, TMEM102, PRR35, PHF19, YWHAZ, TCEAL6, MMP15, PLCB2, NTRK2, FOXL2, PDPR, TNFSF4, DENND6B, TCF7L2, CFAP92, MOGAT2, IFFO2, GLT8D2, SYT6, RNPEPL1, NAT14, CFAP263, CDH5, ATP5F1E, CTAG1B, ADRA1A, SOCS2, PRKAG2, ZNF500, MAPKAPK3, GTF3C1, PDE1B, PROM2, OR2L13, BOLA2, PFDN1, SPATA6L, RCC1L, CYP27A1, PILRB, NEURL1B, TXNDC12, FAIM2, EFCAB14, SH3RF1, RBL1, SNX33, S1PR4, CNTN4, DGUOK, RAI1, AHDC1, ARHGAP45, CLEC16A, ITGB5, SPAG7, ARID5B, RIPOR3, PAN2, NBPF11, CD93, DENND1A, JADE3, CD7, ATL2, SESTD1, RUFY2, RHBDL3, PFKP, PPARGC1B, FAM187A, UBL4A, CHST11, TRIM14, MYD88, MYO1C, BBS4, FOSB, ONECUT3, CAMTA2, HYCC2, PXN, SALL2, CDCA3, LIFR, FAM178B, SYNJ2, LMNTD1, CTDNEP1, ICOS, PLOD3, TCP11, CCNF, MAZ, TENM4, CTNNBIP1, ARRB1, PPP4R3A, HS3ST1, POU2F1, CFL1, MADD, ANKRD13D, ATG13, MFN2, FGD2, SLC9A8, RSPH6A, LMTK2, ZDHHC3, HTR5A, GMPS, ACAP2, ZNF532, LCNL1, PDE4C, DLGAP4, SPIN1, ELAVL3, IGF1R, CDC42EP4, UBIAD1, DUSP15, ENTREP1, TMEM242, SETD9, MDH1, DMWD, EDC3, VAX1, CLVS1, RNF25, MACC1, KLF17, RPAP2, SLAMF9, STRC, DUOX2, SLC5A5, SLC6A3, NUP85, CCDC9B, ADAR, TEF, SEC14L1, PDE7A, ZC3H7B, POC1B, PPP1R12B, STK40, LTBP3, PKP4, SLC12A3, CDKN1B, FAF2, NLRX1, ZNF276, FOXD1, DGKA, RTN4, ARSD, SHH, PARD6G, GABBR1, APEH, TRAPPC14, PUM1, AQP8, PREPL, KCNJ10, TMEM201, ACKR4, VAMP1, PNMA8B, SS18L1, PUDP, SOCS3, ATP6V0A1, ARHGAP44, ZAN, DDX31, HMGA1, CAMK2A, ARPC2, ZBTB7A, CALCOCO1, DNAH5, RNF121, ING1, HSPA4L, NTN1, CLIP1, CDYL2, PAX2, LMBR1, ADAMTS13, CEMP1, KLF1, RPL28, CTAG1A, MPRIP, GBX2, SLC66A1, CSK, LGALS8, AGAP1, IL13RA1, ARF3, FCGRT, RACGAP1, TFEB, PLA2G2D, PDLIM2, RAB5A, EOLA1, SCNN1B, VTI1A, EZH1, AAGAB, PPP1R16A, LHX6, GPR157, ATP1A3, ZNF583, ITPKB, DLX2, TMED7, KLF7, USP14, SPATA20, NLGN2, CARHSP1, PHKG1, PES1, SYT5, DMAC2, ATP10A, PROK1, INPP5D, EIPR1, RGN, LRP1, ADCY5, CNOT3, DACT3, RNF216, LPAR2, ERLIN2, GANC, SH3BGRL3, ST6GAL1, PTGFRN, NECTIN1, FAHD1, TRABD, ODAD3, SNX19, ZNF747, RIMS4, ADNP, HIF3A, ENPP6, ARG1, MTR, TNFRSF14, TOM1L1, CBY1, PPFIA3, ANK1, COL22A1, STMND1, TRIP12, CUL4A, RFNG, VPS35, PENK, FUZ, KIF21B, TMEFF2, CAMK2N1, TUBB, SWT1, COX7A2L, FKBPL, CNR1, FGF1, PTEN, USP13, EPB41L5, SLIT1, SCML4, CANT1
Column: Table1.XLSX-Table_S4-Unnamed_9
Caption: Click here for additional data file

Paper: PMC10323426
